Gene lists read by software from the paper's tables and supplementary files (Rummagene). Names were converted to human gene symbols, whatever the organism studied; row order is not kept.

Genes (9): CD2, CD4, CD5, CD7, CD8A, FOXP3, NCAM1, PDCD1, TNFRSF8
Column: v1.xml-Table_1-Antibody

Paper: PMC3660470
